Paper: PMC11490354
Source: Rummagene, which extracts columns of genes from supplementary tables. Genes are given as human symbols even where the study used another organism, and not in the table's order.

Column: SCIENTIFICA2024-9908323.nxml-Table_1-Protein_complexes
Genes (9): PIK3R4 PIK3C3 ATG101 ATG7 ATG12 ATG14 ATG13 ATG10 ULK1
